Paper: PMC11549074
Gene lists read by software from the paper's tables and supplementary files (Rummagene). Names were converted to human gene symbols, whatever the organism studied; row order is not kept.

Column: 12672_2024_1522_MOESM1_ESM.docx-1-gene_symbol
Genes (1133): ACOT2, RDH13, GPX4, ACAA2, MRPL27, PISD, COX6B2, ARMCX2, HEBP1, CLYBL, MTCH1, PET117, ETFB, BOK, PARS2, PDK4, IMMP2L, PTPMT1, MTX1, CYP27A1, PRKACA, GARS1, MT-ATP8, GOLPH3, MRPL40, TOMM7, COX6A2, MRPS16, NDUFB9, NDUFAF5, CRLS1, SELENOO, TIMM23, CPT1A, MCL1, SLC25A43, MMAB, GATB, PIF1, SERHL2, CYCS, ATAD3A, FUNDC2, NDUFAF1, ABCB7, DHRS1, ATP5MF-PTCD1, DLAT, HDHD3, AMACR, FAHD1, COX6C, MCU, SLC25A23, CARS2, MTFR1L, NDUFA8, ACOT13, APEX1, TIMM44, MRPL36, RPUSD3, SEPTIN4, CHCHD1, PCK2, PGS1, BCO2, NIPSNAP3A, TRUB2, ABCD1, MGME1, GLYCTK, MPC2, ABCD3, ACP6, MICU3, SSBP1, SFXN2, MPV17L2, ABCB6, SLC30A9, FAM162A, GPD2, LARS2, PTGES2, MAVS, TMEM186, GLRX2, UQCRH, MIMS2, ALKBH7, ALAS1, THEM4, ACADM, ACSM1, MALSU1, KYAT3, HSPE1, ROMO1, LYRM1, SDR39U1, ACADS, BNIP3, MRPS26, SETD9, ACO2, TST, SLC25A53, MRPL21, TIMM9, CHCHD10, TOMM34, PLGRKT, SLC25A19, TRMT5, ALDH3A2, PTCD3, RSAD1, PYCR2, PLD6, HIGD2A, ISCU, NDUFAF2, SOD2, SNAP29, BCL2L2, NLN, RHOT2, DCXR, MRPL32, GPAM, FDPS, MRPS25, SLC25A15, NDUFS2, UQCRC1, APOO, ATP5PF, OXA1L, ACAD8, SLC25A16, COMTD1, DHX30, PDE12, METTL8, ECHDC1, NDUFA2, TFB1M, MTRF1, COX5A, MAOB, GSTK1, PAICS, KMO, BCL2L1, MRPS7, RCC1L, SDHA, TOMM5, MRPL12, ACSF2, LRPPRC, FIS1, COX7B2, AIFM3, SUPV3L1, MTPAP, GTPBP3, ALDH9A1, STOM, AGPAT5, COA7, CCDC51, OXSM, NDUFA3, COQ2, TIMM13, DNM1L, BCKDK, HIGD1A, SDHC, TWNK, NIF3L1, TARS2, MRRF, ATP5PB, ADCK2, ATP5F1A, MRPL39, PRELID2, MRPL43, CPOX, GLUD2, D2HGDH, OPA3, PDK1, MTG2, NSUN2, MRPS10, BCL2A1, NDUFV3, COQ8A, PTCD1, ARF5, TOMM70, HSDL1, PHYH, PRORP, MT-ND3, NSUN4, ALDH1L1, MIEF1, CHCHD2, ANGEL2, NUDT8, BBC3, NUDT5, BCL2L10, TDRKH, TEFM, GLOD4, NFS1, ARL2, COX7C, LACTB2, ALDH7A1, PUS1, NME3, PPIF, GFER, ATPAF2, AGXT2, GHITM, COX6A1, NDUFS1, MGARP, PRDX6, OGDHL, ABCA9, FASN, QRSL1, PMAIP1, FASTKD2, TIMM10, TSPO, ECI2, SMIM20, STOML2, EXD2, MRPL16, NIPSNAP3B, MTERF2, DNAJC19, SLIRP, DHRS7B, APOOL, CA5B, MICU2, SPR, CHPT1, SMIM8, ACSM3, BAK1, MTERF3, KGD4, THEM5, PPM1K, BCKDHA, ALDH5A1, MRPL11, COX4I1, PDF, MRPL22, SPTLC2, NOCT, MRPL34, NDUFV1, MRPL48, AFG3L2, POLG, C6orf136, LYPLAL1, ATP5F1E, MTCH2, CRYZ, LDHAL6B, FTMT, LIPT1, MTX3, METTL5, MRPL1, PANK2, ACOT9, YARS2, NDUFAB1, RMDN3, MTRES1, CASP9, GLRX5, AGMAT, UNG, MRPS14, NTHL1, WARS2, COX7A2, NDUFB8, COASY, COQ4, CYP27B1, SLC25A1, SLC25A26, CKMT2, LETMD1, SLC25A39, MLYCD, NDUFB10, USP30, NNT, PRXL2A, BPHL, FABP1, GPT2, TFAM, ALKBH1, ARMCX6, NMNAT3, ATP5F1B, DGUOK, HADHB, AGPAT4, UQCC2, LIPT2, NAXD, PHB1, FUNDC1, BNIP3L, RBFA, C15orf61, SLC25A28, NDUFA5, MRPL15, THG1L, SLC25A22, TXN2, MARCHF5, DMAC2L, CPT1B, GADD45GIP1, UQCC1, MSRB2, PDP2, BOLA3, EFHD1, ALDH1B1, TFB2M, SLC25A40, MFF, MRPS15, TMEM11, RMDN1, DHODH, MRPL41, ACSS1, MUL1, COX14, DTYMK, MRPL37, BOLA1, CASP3, MPV17, ACSM2B, EARS2, RFK, HDHD5, MT-CYB, RPUSD4, HPDL, UQCC4, MRPL54, CDK5RAP1, ABAT, TSFM, AASS, FASTKD4, HTATIP2, HMGCS2, HINT3, SLC25A3, ATP5MC3, ACSL6, SPATA20, ATAD3B, MRPL3, OPA1, BCAT2, PDHB, ETFBKMT, ADCK1, SPRYD4, UQCRFS1, PRSS35, DLD, SLC25A11, NDUFA12, SPG7, PDPR, NDUFAF4, SLC25A33, SLC8B1, COA1, RTL10, RARS2, TIMM50, SURF1, MRPL55, STAR, OXLD1, CCDC127, ACAD9, HSD17B10, PDP1, TXNRD1, NDUFB3, MMAA, NDUFB7, NDUFS7, COX19, MT-ND5, PINK1, DARS2, NDUFS5, COX18, CKMT1A, MRPL49, IBA57, FAHD2A, SDHB, CS, CISD3, LYRM7, SCO1, GCSH, SARDH, PARK7, MTHFD2, HCCS, MT-ND6, PRDX4, FARS2, COX20, MRPS22, GOT2, ARMCX1, PRDX2, OCIAD2, HINT2, LETM2, COX15, ACSL1, GTPBP6, ECH1, SLC25A36, RECQL4, FDX2, MPC1L, PC, MTIF2, NDUFC2, QDPR, NAGS, MRPL46, ABHD11, CPT2, COX11, GLS, AGK, MRPL23, PARL, MTARC2, MT-CO2, MICU1, SLC25A32, MRM2, MRPS31, VWA8, TIMMDC1, NDUFC1, MTERF1, MICOS10, PPTC7, DNLZ, MRPL57, MRPS18A, MRPS2, COX4I2, SLC25A45, MRPS11, MTERF4, TOMM40L, NDUFB2, ENDOG, MRPL2, PDE2A, ATP5ME, ATP5F1D, MRPL38, AADAT, UQCR11, PTGR3, CMPK2, DAP3, SHMT2, QTRT1, NFU1, GTPBP10, SLC25A48, ETHE1, LIG3, SPATA19, DGLUCY, SLC25A30, NIT1, NDUFAF7, BCL2L13, MRPL53, SLC25A6, SCP2, NDUFB5, BAD, SLC25A29, PPOX, NIPSNAP2, MRPL50, EXOG, COQ6, TRMT1, TMEM65, COX5B, CHDH, SLC25A46, AHCYL1, COQ7, CHCHD3, IDI1, MTRF1L, SDHAF1, ACCS, ANTKMT, HIBCH, EPHX2, NIPSNAP1, PLSCR3, HSD17B8, ACADVL, CLPP, DUT, AGXT, UCP1, ACSM2A, PTRH1, ACLY, OCIAD1, ACAD10, DNAJC28, SCO2, SUGCT, HSD17B4, CISD1, METTL17, TIMM22, THNSL1, RMND1, ECHDC2, PRELID1, ADCY10, MRPS5, MRPL33, COQ5, SQOR, CLPB, AIFM1, AURKAIP1, ACAD11, DCAKD, GSTZ1, DBI, MIGA2, TIMM17A, NDUFS6, COX7B, MYG1, TMEM126A, COX6B1, MRPL18, CYP11B1, BIK, PNPT1, TOP1MT, MCRIP2, ATPSCKMT, MOCS1, AUH, MPST, ACOT7, IDH2, MSRB3, MT-ATP6, PAM16, OGDH, SFXN4, FTH1, VARS2, METTL4, MTFR1, NAXE, CLPX, SLC25A20, CAT, MTO1, MRPL17, NLRX1, CRY1, ACACA, ISCA2, CMC4, HADHA, CEP89, SDHD, ARG2, TMLHE, TOMM20, ETFRF1, GCDH, MT-CO3, DNAJC30, MIPEP, AK2, IFI27, ATAD1, AK4, RPIA, SFXN3, MRPS34, TIMM21, MCAT, ELAC2, PEX11B, POLDIP2, FLAD1, CKMT1B, STARD7, COQ8B, MIX23, IDH3B, GLS2, POLRMT, PRODH2, UQCRB, BCL2, MRPS12, NDUFAF8, ACADL, IDH3G, PDK2, DMAC2, ATP5IF1, PDHA2, ADCK5, ACSS3, DUS2, NDUFS4, SIRT5, MAOA, ATP5MC2, ISCA1, TRMT61B, AKR1B10, CCDC90B, TRMU, NDUFV2, IMMP1L, LYRM2, AARS2, NDUFA1, MCUR1, LYRM9, UCP3, FAM185A, COA5, SDSL, MGST1, SLC25A27, UQCR10, CPS1, ISOC2, SIRT4, TXNRD2, VDAC3, FBXL4, DNAJC4, COX7A1, PRIMPOL, SDHAF3, GLYAT, ACAA1, SLC25A51, DNAJC15, MT-ND2, ADHFE1, NDUFA6, PABPC5, OSGEPL1, METAP1D, ARMCX3, YBEY, FMC1, TMEM205, MRM1, SLC25A4, TRNT1, SAMM50, COXFA4, MTHFD2L, CBR3, MRM3, FASTKD1, YRDC, HSPA9, MUTYH, GPX1, MT-CO1, MCUB, L2HGDH, SLC25A24, CMC1, PDSS1, CYP11B2, SLC25A18, PGAM5, DDX28, MTHFS, TIMM29, TACO1, VPS13D, MTFR2, TMEM177, CRAT, IMMT, LETM1, ATP5PD, MRPL44, COA8, NT5M, PDSS2, PTCD2, UQCC3, CHCHD6, MRPL42, MRPL20, OXCT1, ATP23, CROT, HADH, ALDH18A1, VDAC1, SLC25A37, GUF1, COA3, MT-ND4L, PREPL, SERAC1, CBR4, IDE, FOXRED1, TCAIM, PRELID3B, ACACB, UQCRC2, HMGCL, ABCD2, MRPL58, MRPL30, MRS2, ECSIT, SLC25A35, MAIP1, HTRA2, IARS2, NDUFB1, NDUFA9, COA6, MRPL19, TUFM, BCL2L11, PDHX, GSR, CYB5R3, PCBD2, TRMT2B, TMEM70, MTHFD1L, IDH3A, SLC25A14, ACSF3, COQ10B, CYP11A1, PITRM1, SMDT1, ECHDC3, GATD3, NDUFB11, RAB24, CMC2, MRPL52, TK2, TTC19, PICK1, MRPS9, OGG1, C1QBP, MRPS17, PET100, UQCRQ, PXMP2, COA4, HEMK1, NSUN3, SLC25A13, SLC25A34, ETFDH, ERAL1, LONP1, TIMM8B, MRPL4, DBT, NDUFB4, CYP24A1, NUDT19, FKBP10, MRPL13, FHIT, AKAP1, CA5A, MRPS35, MFN2, NDUFAF6, KARS1, MRPL45, ATP5MJ, ETFA, YME1L1, RHOT1, MTFP1, NGRN, ACSM4, SPIRE1, PNKD, MECR, TRAP1, TOMM20L, PYURF, NDUFA11, BDH1, AMT, MRPL47, FDX1, COX8A, ME3, PRKN, DNAJA3, MPV17L, TIMM10B, ATPAF1, SYNJ2BP, TMEM126B, PMPCB, DELE1, NDUFA10, FECH, HAGH, FASTK, ATP5MC1, NDUFA13, TIMM8A, DIABLO, ME2, NDUFA7, RTN4IP1, HIBADH, DHRS4, CYB5B, SLC25A41, EHHADH, TOMM40, LYRM4, MRPL35, MTX2, COQ3, RIDA, COX8C, IVD, RAB5IF, MTIF3, UCP2, TOMM22, PDHA1, NIT2, ATP5MF, MRPS33, NADK2, PMPCA, NDUFS8, ASPNAT, ALDH4A1, ATP5MK, GPAT2, ABCB10, PUSL1, MACROD1, MRPL9, NBR1, PXMP4, DMAC1, REXO2, OXNAD1, MCCD1, SUCLG1, COX16, NME4, BAX, TMEM14C, SDHAF2, COQ10A, AFG1L, SLC25A10, FXN, SUCLA2, COX17, SLC25A31, METTL15, MTRFR, MTFMT, MFN1, OXCT2, SDHAF4, SPHKAP, PNPLA8, LAP3, PCCA, LIAS, HTD2, TIMCC, AKAP10, ALDH1L2, GLDC, SLC25A52, GLUD1, MRPS23, HAO2, SND1, MRPS18C, ATP5PO, HSDL2, GRPEL1, TOMM6, SLC25A25, TAMM41, ATP5MG, HSPD1, PLPBP, PPA2, TOP3A, HSCB, MRPS30, NDUFAF3, COXFA4L3, MMUT, POLQ, NUDT13, DNAJC11, MRPL51, MDH2, MARS2, MRPL24, GUK1, CHCHD5, FH, HOGA1, ALDH2, BCKDHB, POLG2, C5orf63, SLC25A21, NUDT6, MT-ND4, CHCHD7, ACAT1, ACSM5, BID, PRELID3A, OMA1, ACADSB, SPHK2, FKBP8, ACOT11, PRDX3, FASTKD5, MMADHC, FDXR, GATM, NT5DC2, TMEM143, MCCC2, TIMM17B, MSRA, SIRT3, AIFM2, MRPL10, PNPO, GRHPR, PTRH2, VDAC2, AKR7A2, NME6, NRDC, ECI1, MISO1, HINT1, GRSF1, DMGDH, DMPK, NUDT2, ATP5F1C, SLC25A44, SLC25A5, COX10, MYO19, CSKMT, RDH14, MT-ND1, DHTKD1, SOD1, STYXL1, MIMS1, ABHD10, COMT, STX17, GFM1, GCAT, GFM2, MRPL28, HARS2, ABCB8, MPC1, MRPS28, TSTD1, PCCB, SFXN5, MRPL14, OTC, SLC25A12, MTARC1, OSBPL1A, MRPS6, NUBPL, MIEF2, PRDX5, LYPLA1, COQ9, DLST, DHRS2, SUCLG2, GRPEL2, LDHD, PYCR1, SLC25A38, MCEE, RNASEH1, C8orf82, BLOC1S1, MTG1, OXR1, MCCC1, CHCHD4, NEU4, MRPS21, LACTB, BCS1L, ARMC10, GATC, TRIT1, MRPS24, ACOD1, SLC25A47, LDHB, PDK3, MRPS27, AK3, NT5DC3, CYC1, SARS2, COX7A2L, SLC25A42, SUOX, DECR1, NDUFB6, MRPS18B, FPGS, CPT1C, PRODH, GDAP1, XPNPEP3, TRMT10C, ECHS1, ALAS2, PIGBOS1, FASTKD3, NDUFS3, MGST3, NARS2, C2orf69, MICOS13, CASP8, NUDT9, POLB, TRIAP1, NOA1, SFXN1, ALDH6A1, OAT, MIGA1, DNA2, PHB2

Column: 12672_2024_1522_MOESM1_ESM.docx-2-gene_symbol
Genes (1153): CYP11B2, TIAL1, DRD2, ELK1, ARNT, FOXO4, KNG1, RPS6KA4, PRODH, CREBBP, LOX, SLC25A26, POLG, CXCR4, SCO2, MCL1, BCKDHB, DYNLL1, GSTM2, PON1, HGF, UQCRFS1, CYP1B1, FTO, SCN5A, ACHE, DNAH8, LTF, DDIT3, FOXL2, NDUFAF2, TGFB1, PEX5, CREB1, ARG1, GSTM1, CDK2, SERP1, OLR1, PPP5C, KRIT1, AS3MT, TNF, CASP3, TEFM, LPL, TPO, NLRX1, GHRL, NEIL1, PPIG, MAOA, SELENON, MAPT, PPIA, CCN2, NME1, NDUFS6, HSP90B1, POMC, TSPO, OXA1L, TAFAZZIN, KDR, PRORP, STAT3, CTSB, ANXA2, SCARB1, CHEK2, EPHX2, ZFAND1, CPT2, MB, MRPS16, NAT2, GCH1, EIF2AK2, G3BP2, FN1, TERT, HMGB1, HADHB, NDUFA8, CASP7, CPT1A, MRPS7, CRP, HFE, ACADL, LMNA, RAD51, MT-ND1, MAPK9, JUND, EIF2AK3, TYR, MGST2, HTR2A, RELA, TARDBP, AVP, MYH7, DLAT, CDK5, SELENOP, FBXL4, HSPA6, SFXN4, ENC1, COX5A, SLC25A4, ABCB1, GRIN1, FASLG, EP300, ATM, AOC3, EEF1A1, NOX1, PLA2G6, TLR2, PIEZO1, AKR1B1, ATG9B, EPO, KCNJ2, ME1, SLC6A3, GATC, BAG3, TUFM, GDF15, IL6, ALDH3A1, ADPRS, NCF1, S1PR1, NDUFB10, MMP9, FGF7, NOS3, COX4I1, MRPS28, NPM1, CREB3, HBA1, ANK2, MANF, TF, CDKN1B, GATB, CYGB, GSTO1, NR1H2, TRPA1, MMP1, AFG3L2, SIRT6, APAF1, GLRX, CRAT, GAREM2, SPR, DES, PRKRA, USP10, ATXN2, ADCYAP1, CDK4, ICAM1, ELAVL1, HDAC9, STK39, DDX3X, PRKAA2, BAD, F3, PIK3CG, BCL2A1, MAPK12, SELE, CYP27A1, CYP4F2, MRPS2, APOA1, MT-ND4, LRRK2, GSTZ1, PLAUR, ELANE, BRCA1, OSGIN1, NDUFA12, SDHD, GTPBP3, CASP2, PKM, PNPT1, FXN, CYP2E1, SP1, AKR1C3, NR1I2, ITGB1, PML, MAP3K7, GPX6, AKAP9, EIF2AK1, SERAC1, PPP1R15A, SCD, IL1RAPL2, ATP5F1E, AKR1A1, GPX8, LYRM4, PON3, POLGARF, CDK1, CIRBP, MTRFR, TLR9, CDC42, MRPS14, HYOU1, SMAD2, LONP1, HLA-B, FYN, FOSL1, MAPK11, UCN, ADH7, PRKG1, CALM2, NFKBIA, TRPM2, TIA1, SQSTM1, HSPA4, SUOX, UCP3, DAXX, TPH1, ANGPT1, NDUFS2, PRDX5, GPX3, IAPP, JUN, UCP2, HADHA, BAK1, HSP90AA1, SGK1, DDAH1, RPS6KB1, CYP20A1, NDUFS3, FMR1, RB1, CCK, MT-ATP6, BDNF, RIPK1, PTPN6, BCS1L, DUSP19, EGF, HSPA1B, TPM1, PLCG2, CPT1B, CYP2B6, NDUFAF3, VDAC1, HMGCL, TIMP1, FARS2, ABL2, HSPB1, MT-CO2, UGT1A1, MAPK8IP1, CCL2, RAC1, CTNNB1, CHUK, SERPINE1, TRAP1, CHCHD10, SRXN1, AQP1, MICOS13, AGER, SDHC, ALKBH2, BIRC5, BRAF, FANCD2, IGFBP1, SIGMAR1, E2F1, ODC1, NR3C2, NDUFV3, EGFR, PSIP1, RAF1, RUNX2, NTHL1, EPAS1, MTO1, TJP1, CREB3L1, GFM2, PDE4A, PPARG, PDIA3, KCNJ11, CSF2, SST, GPX1, HNF4A, GCLM, WARS2, ANG, XBP1, CYP2C8, DLG4, PTPN1, GH1, SESN1, HADH, TLR4, MSR1, GAD2, ADH5, CP, IFNG, SYNPO2, HSPG2, FMO2, ETFDH, AMY1A, CALR, NLRP3, ACO2, GPX4, SLC25A27, KLF4, ACOX2, MTFMT, NOSIP, FMO5, CRLS1, OXT, LIPE, KHSRP, ATP13A2, ACAD9, ITGAM, XRCC1, NAGLU, CNR1, PIK3R1, CYBB, IGF2BP1, RPS27A, ABCD1, SIRT3, UCP1, GRIA1, CD40, ATR, TGM2, CASP1, PPP3CA, PRKCZ, ATF3, HDAC6, PDLIM4, TRPV1, GSTA2, PON2, COX6B1, CDK6, SMPD1, NEIL2, CUL3, PLAT, MIPEP, PTPN11, TRMT5, NUBPL, ECHS1, TP73, MYBPC3, NOS2, CFTR, CPOX, STK4, DHCR24, DYRK3, PAH, ADH1B, CANX, CDKN1A, BCKDHA, DNAJC3, ADRB3, CASP8, F2, ZFP36, FH, HBA2, NDUFAB1, TARS2, NAMPT, EEF2, TP53INP1, RNASE3, AR, GSTA4, TRDN, FUS, HBG2, EZH2, MDH2, PTEN, NDUFA6, GPX5, CALM3, MSRB2, KCNE2, HMOX1, CCNA2, HSPA5, LDHA, FOSB, CTSD, NPPB, GCDH, PECAM1, SNTA1, GPX2, VCL, VNN1, CLU, TACR1, C9orf72, MRPS23, TFAM, MT-CO3, SMAD3, RHOA, STIP1, MAP2K3, PIK3CA, SIRT1, NPPA, IRS1, NOTCH1, MBL2, ATF2, ACADVL, TAMM41, OXR1, BNIP3, P4HB, ENDOG, IL4, TRAF2, GSS, CAPN3, SETX, EIF2S1, ARRB1, MIF, NDUFA2, FOXO3, ACAD11, MTR, TAC1, COMT, PPARGC1A, MAP2K1, EPRS1, PARK7, SHC1, CHKA, GGT1, RPA1, ACADS, PPARA, TRMT10C, GFER, NPC1, CYP3A7, VARS2, BMP6, BMI1, FLAD1, KCNMA1, F8, ACOX1, STUB1, GCK, MUC1, SREBF1, KCNJ5, MT-ND2, QDPR, MAF, MAP2K6, NR4A2, ACACA, NUP62, CDKN3, TNFSF10, PPOX, ADRB2, CYP3A4, APEX1, NOS1, MAPK7, HSPB2, ALOX15, ATXN2L, NCF4, ETFB, PHYH, GLO1, BRCA2, FOS, ASL, TH, PXN, TRAF6, MAP3K1, ADRB1, SLC25A3, MBTPS2, ANGPT2, SORD, SNCA, CLEC4A, KL, SDHA, ACP1, SLC2A4, APOB, SLC1A3, YY1, ABL1, EIF4EBP1, IMMT, GUCY1A2, PRNP, S100B, ATP5F1A, DBH, MAPK14, MAPK13, GBA1, GCLC, MAPK3, EIF4G1, FAM120A, ALAD, THBS1, C1QBP, TXNRD1, GLRX2, IL17A, OSER1, EIF2AK4, NGF, CD44, SLC7A11, CXCL8, BLVRA, TUG1, CYC1, CDH5, UQCRQ, AKT2, NDUFC2, PTK2B, EDNRB, PRKCG, MICA, CSF1, FKBP5, NDUFB8, KLK3, PRKCE, COX8A, TEK, CYP2C9, GRB2, PIN1, MAPKAPK5, ARG2, CYP17A1, PSEN1, GUCY1A1, TXN2, TSC2, MYC, CREB3L2, HTR1A, MAPK1, OPA1, YBX1, PRDX4, TXN, PARG, PGD, CYB5R3, ADH1C, PPARD, ABCA1, ROCK2, SELL, IL3, ERCC8, MAPKAPK2, MLYCD, TGFB2, APOH, PRL, DECR1, MAPKAP1, ATP2A2, SMG1, C2orf69, FMO4, MT-ND5, ALDH2, MRPL44, TRAF3, PRKCD, FAS, SELENOK, RPTOR, MRPS22, PNKP, BRF2, BDKRB2, MAPKAPK3, IL12B, VDR, TTN, PPP1R15B, MTHFR, REN, MMP2, MAP2K2, UBB, HDAC2, AGTR1, TXNIP, PENK, APOA2, ATXN3, SCN4B, AIFM2, HSPA9, SOD2, VKORC1L1, GSTO2, LCAT, SYVN1, PRKDC, GUCY1B1, TTR, BACH2, GLA, UCN3, G3BP1, PRKCB, HSPA14, LYN, TRPV4, RYR2, IDO1, SCARA3, SYK, DUSP1, ACE2, DSP, MTOR, IL1B, LTA, TOP1, BCL2L1, GSK3B, ACTB, XDH, PTH, TALDO1, SETD2, MRPS25, EPHX1, CYBA, ATF4, LDLR, BBC3, CYP2D6, MT-ND6, CD36, VCP, NOL3, CDC25C, ATF6B, SERPINF1, NR2C2, CYP51A1, ALB, EIF4E, HSPA1A, RAD50, LPA, HMOX2, VEGFA, LCN2, RARA, TRIB3, HERPUD1, MIEF2, TMEM161A, NDUFA10, POLRMT, MT-ND3, DLD, ALOX12, MT-CYB, HRAS, EPHA3, DDAH2, HBB, ADAMTS13, WFS1, GFM1, CAV1, CEBPB, NDUFS7, ATF6, SLC8A1, PNKD, MAOB, CYP19A1, SLC1A1, HIF1A, UGT1A6, MMP13, PLA2G2A, POLR1C, HRH2, ADCY5, HPX, STK11, GSTM3, EARS2, SUCLA2, ACO1, PABPC1, NUDT1, PPIF, CHGA, CYP4A11, PSMA7, PARP1, MT-CO1, SERPINA1, IL1R1, F5, VCAM1, NCF2, CYB5A, POR, CYP11A1, NOTCH3, SLC17A5, SPP1, ACTA1, SFPQ, TP53, IREB2, PRDX1, PIK3CB, CHAT, NR3C1, OGG1, MICB, ALDH3A2, ACADM, RETN, IKBKB, NOX4, GADD45A, SCO1, YWHAZ, CYP3A5, ACADSB, HAO1, ERCC2, SLC6A4, NDUFS1, ETFA, FMO3, EPX, APP, CRYAB, PINK1, GGA2, PYCR1, GSTM4, RXRA, EIF2B5, HBEGF, HMGCR, MMUT, DSPP, SENP3, EME2, ALDH1A1, MMP3, IGF1, PTPN3, IGF1R, NDUFAF1, DNMT1, PIK3C2A, GSR, OXTR, NOS1AP, GDNF, DNM1L, LPO, PTK2, PLAU, UCHL1, RPS6KA5, NDUFV2, MYH6, GRIN2B, HSPA13, NDUFS8, RET, ADM, SLC18A3, NDUFB9, KEAP1, HPRT1, DAPK1, TIPE1, HSPB8, ALDH9A1, GLUL, TUBB3, NDUFA9, PAK1, GAL, TXNRD2, MAP3K20, CHEK1, ALOX5, KCNQ1, AHR, ADCYAP1R1, PRDX2, FTL, GSTA1, DLST, GFAP, DMD, PTGS1, PTCD3, AKR1C1, STK24, CD40LG, SIRT2, RORA, OSGIN2, MFN2, PRKD2, LGALS3, BCL2L11, KRAS, PLA2G4A, RANBP2, FASTKD2, RCAN1, GSTM5, PTGIS, PRKD1, VIM, GAPDH, TNFRSF1B, AMBP, VIP, ERO1A, PDK1, SGCB, CDKN2A, GSTP1, NFKB1, PDE5A, ATP5PF, MRPL3, PRDX3, SMAD4, FGF2, PTGS2, IL1A, ALPP, RPS3, CS, IL2, ROCK1, AARS2, NDUFB7, TNFRSF1A, PLG, CRYAA, EHHADH, S100A8, ATP5F1B, SOD1, AIFM1, FTH1, MSRB1, BACH1, MTRR, MDM2, TSFM, CCND1, CRHR1, VARS1, ABCC1, YWHAE, ATP1A3, MRPL12, ESR2, MAPK10, BCHE, STAT1, YARS2, SLC25A20, ASS1, OGFOD1, PPP1R12A, OMA1, CAMK2A, PLCG1, HDAC1, KLF2, ERCC6, G6PD, STK25, CCL5, ADCY10, CFLAR, PTS, PSEN2, HSPD1, COA8, MSRA, NGB, ITPR1, TRIM21, RBM4, GJA1, FMO1, MRPS34, CAV3, ERN1, KCNE1, CARS2, TUBA1B, IDH1, SLC22A5, CHCHD4, PRKAA1, FOXO1, RYR1, CYP2J2, CRH, THBD, IKBKG, SESN2, NDUFS4, CAMK2G, C19orf12, SMARCA4, BCL2, AHSP, CYP2A6, PDHA1, PRKAB1, LEP, ACAA1, H2AX, FPGT-TNNI3K, ELN, MUTYH, HTT, FGF1, PDGFB, BMP2, ELAC2, NQO1, COL4A1, PDYN, DNM2, CACNA1C, NFE2L1, H6PD, IL10, ANXA5, SELP, INSR, VASP, CALM1, NOSTRIN, CYP24A1, XIAP, SCP2, IL18, VWF, NDUFV1, SLC2A1, RAC2, PRKN, IL13, OPRM1, CSNK2A1, MAPK8, SRC, CASP4, SURF1, ADIPOQ, MGST1, NFS1, PVALB, SLC7A1, KCNH2, GPT, PCNA, BLVRB, HSD17B4, IL1RN, UBC, NFE2L2, OXSR1, NDRG1, FLT1, MECP2, TOR1A, CASP9, AKT1, CYCS, AOX1, HCRT, JAK2, IRF1, SLPI, INS, FAAH, HSF1, VHL, DRD1, GLUD1, CASQ2, MICAL1, PDIA2, EGR1, CYP2C19, CACNA1A, NRF1, LBR, NOA1, FDXR, MAP2K7, MAP3K5, SOD3, SDHB, MUC5AC, QRSL1, PRKCA, BECN1, OGDH, BAX, EDN1, TFRC, MPO, NUPR1, TIMM22, JUNB, PLA2G7, GSTT1, NUDT5, HP, CBS, ALDH3B1, COXFA4, CALCA, UCN2, ALKBH1, HSP90AB1, ZC3H12A, HTRA2, NOD2, MAP2K4, PTPA, APOE, AGT, ESR1, TG, TPH2, NPY, TRIT1, ITGB2, NARS2, CYP1A1, WRN, CAPN2, GPX7, CYP1A2, TNNI3K, ISCU, MSRB3, NTRK2, EDNRA, CCL3, ADA, HSPA8, TNFSF11, POU2F1, BACE1, S100A9, COL2A1, PRDX6, CAT, CRHR2, FASN, ACE, HSD17B10, CXCL1
